Paper: PMC10864921
Gene lists read by software from the paper's tables and supplementary files (Rummagene). Names were converted to human gene symbols, whatever the organism studied; row order is not kept.

Column: main.nxml-Table_5-Function; main.nxml--Item; main.nxml--Unnamed_0
Genes (11): ATP5PF, F10, F11, F12, F2, F3, F5, F7, F8, F9, MAMLD1

Column: main.nxml-Table_7-Node
Genes (8): ATP5PF, F10, F2, F3, F5, F7, F8, F9
